Gene lists read by software from the paper's tables and supplementary files (Rummagene). Names were converted to human gene symbols, whatever the organism studied; row order is not kept.

Genes (21): ATP7B, BMPR1A, BRCA1, BRCA2, CHRNE, CYP1B1, CYP3A4, GBA1, GCK, GHR, GJB2, IL2RG, KCNJ11, L1CAM, MS4A6A, MYH7, PAH, PCK1, PPARG, PPARGC1A, TLR7
Column: pone.0040637.s004.xls-SNV-gene
Caption: sequenced CE individuals. The validation rate was 85.4% for SNPs and 84.2% for indels (**Table S4**)  Sanger sequencing validation result of SNP and Indels. (XLS)  Click here for additional data file

Paper: PMC3407233
